Paper: PMC12684306
Source: Rummagene, which extracts columns of genes from supplementary tables. Genes are given as human symbols even where the study used another organism, and not in the table's order.

Column: MEC-34-e17640-s001.pdf-2-Unnamed_6
Genes (7): MST1R, MUC1, NOL3, PMP2, IRF6, LEO1, PACC1

Column: MEC-34-e17640-s001.pdf-3-KRL
Genes (7): LEO1, SMG1, IRF6, MUC1, PMP2, PACC1, NOL3
